Paper: PMC10783065 (part 2 of 2)
Source: Rummagene, which extracts columns of genes from supplementary tables. Genes are given as human symbols even where the study used another organism, and not in the table's order.

Column: spectrum.03010-23-s0001.xlsx-Confident_phosphosites-Unnamed_29
Genes (1861): AAAS, AAGAB, AASDH, AATF, ABCB1, ABCC1, ABCC2, ABCD3, ABCF1, ABCF2, ABCF3, ABI1, ABL2, ABLIM1, ABR, ABRAXAS1, ACACA, ACAT2, ACBD5, ACIN1, ACSS2, ACTB, ACTG1, ACTN2, ACTR10, ADAM17, ADAT1, ADD3, ADNP, ADRM1, AFDN, AFF4, AGFG1, AHCTF1, AHNAK, AHNAK2, AIFM1, AIMP1, AIMP2, AK5, AKAP12, AKAP13, AKAP8, AKAP8L, AKIRIN2, AKR7A2, AKT1S1, ALDH3A2, ALDOA, ALS2, AMFR, AMMECR1L, AMPD2, ANAPC1, ANAPC4, ANKFY1, ANKMY2, ANKRD11, ANKRD17, ANKRD27, ANKRD50, ANKS1A, ANLN, ANP32A, ANXA1, ANXA13, ANXA2, ANXA4, ANXA8, AP1AR, AP1G2, AP1S1, AP2M1, APBB2, APEX1, API5, APOBEC3B, AQR, ARAP3, ARCN1, ARFGAP1, ARFGAP2, ARFGEF1, ARFGEF2, ARFIP1, ARG2, ARHGAP1, ARHGAP12, ARHGAP17, ARHGAP21, ARHGAP29, ARHGAP35, ARHGAP39, ARHGAP5, ARHGDIA, ARHGEF1, ARHGEF11, ARHGEF12, ARHGEF16, ARHGEF2, ARHGEF5, ARID2, ARID5B, ARL6IP4, ARL6IP6, ARMC10, ARPIN, ASB3, ASH2L, ASNS, ATAD1, ATE1, ATF2, ATF7, ATG16L2, ATG2B, ATG4A, ATG4B, ATG9A, ATN1, ATP2B1, ATP5F1C, ATP7A, ATRX, ATXN10, ATXN2, ATXN2L, ATXN7L3B, AXIN1, BABAM1, BAG1, BAG2, BAG6, BAIAP2, BAIAP2L1, BAIAP2L2, BANF1, BAP1, BASP1, BAZ1A, BAZ1B, BAZ2A, BBX, BCAR3, BCCIP, BCL11A, BCL2L13, BCL7A, BCL7C, BCL9L, BCLAF1, BDP1, BET1, BHMT, BICD2, BLM, BLOC1S3, BLTP3B, BNIP3, BNIP3L, BOD1L1, BOLA1, BOP1, BORCS6, BORCS7, BPTF, BRAF, BRAP, BRD1, BRD2, BRD3, BRD4, BRD7, BRD8, BRF1, BRF2, BRPF1, BRWD1, BSG, BTBD10, BTF3, BUB1, BUB1B, BYSL, BZW1, BZW2, C1QBP, C2CD5, CABLES1, CADPS, CALD1, CALU, CAMK2D, CAMSAP1, CAMSAP3, CAND1, CANX, CAPZA2, CARHSP1, CASK, CASP6, CASP7, CAST, CAV2, CAVIN3, CBFB, CBL, CBX1, CBX3, CBX4, CBX5, CBX8, CBY1, CC2D1A, CC2D1B, CCDC117, CCDC12, CCDC186, CCDC25, CCDC6, CCDC86, CCDC88C, CCDC9, CCDC92, CCDC97, CCNB2, CCNH, CCNL1, CCNL2, CCNYL1, CCT2, CCT4, CCZ1, CD276, CD2AP, CD2BP2, CD46, CDA, CDC23, CDC25C, CDC26, CDC37, CDC42BPA, CDC42EP1, CDCA8, CDCP1, CDH6, CDK1, CDK11B, CDK12, CDK13, CDK6, CDK7, CDK9, CDKN2AIP, CDR2L, CDYL, CEBPZ, CENPA, CENPF, CENPT, CENPV, CEP170, CEP170B, CEP192, CEP55, CEP76, CERS2, CERT1, CFAP36, CFAP97, CFDP1, CFL1, CGNL1, CHAF1A, CHCHD3, CHCHD6, CHD1L, CHD2, CHD4, CHD7, CHEK1, CHMP2B, CHMP3, CHMP7, CHRAC1, CIC, CINP, CIRSR, CIT, CKAP4, CLASP1, CLASP2, CLASRP, CLCN1, CLCN6, CLCN7, CLDN1, CLDN3, CLDN8, CLGN, CLIP1, CLIP2, CLK2, CLMN, CLNS1A, CLPTM1L, CLUH, CMIP, CMTM4, CNBP, CNEP1R1, CNN2, CNNM4, CNOT1, CNP, COBL, COBLL1, COG4, COIL, COL17A1, COMT, COPA, COPB2, COPS3, COPS7A, COTL1, COX4I1, CPD, CPNE1, CPSF2, CPSF6, CRAMP1, CRIP2, CRKL, CRYAB, CRYBG1, CRYBG2, CSDC2, CSDE1, CSNK1D, CSNK2A1, CSRP1, CSTF3, CTDSPL2, CTNNA1, CTNNB1, CTNND1, CTPS1, CTPS2, CTR9, CTRC, CTTNBP2, CTTNBP2NL, CTU2, CUL4B, CWC22, CWC25, CYB561, CYB5R3, CYSRT1, DACH1, DAG1, DAZAP1, DBI, DBNL, DBR1, DCAF1, DCAF10, DCAF5, DCBLD2, DCDC2, DCP1A, DCTN2, DCTN6, DCUN1D4, DDA1, DDX1, DDX10, DDX17, DDX18, DDX19B, DDX21, DDX46, DDX47, DDX5, DDX52, DDX55, DEF8, DENND1A, DENND1B, DENND2B, DENND4C, DENND5B, DENR, DFFA, DGCR8, DHCR7, DHX29, DHX9, DIDO1, DIS3, DKC1, DLG1, DLG5, DLGAP1, DLGAP4, DLGAP5, DMAP1, DMTN, DMXL1, DMXL2, DNAH1, DNAJB14, DNAJB2, DNAJC17, DNAJC2, DNAJC8, DNAJC9, DNM1L, DNM3, DNMT1, DNPH1, DNTTIP1, DNTTIP2, DOCK4, DOCK6, DOCK8, DONSON, DOP1B, DOT1L, DPF2, DPH7, DPY19L1, DR1, DSG2, DSN1, DST, DTD1, DTL, DTNA, DTX3L, DUS3L, DUSP19, DUSP9, DUT, DXO, DYNC1LI2, DYNLT2B, DYRK1A, DZANK1, EAPP, EBAG9, ECE2, ECT2L, EDC3, EEF1AKMT2, EEF1B2, EEF1D, EEF2, EEF2K, EFL1, EFR3A, EFTUD2, EGLN1, EHBP1L1, EHMT2, EI24, EIF1AD, EIF2A, EIF2AK2, EIF2AK3, EIF2B3, EIF2B5, EIF2S2, EIF3A, EIF3D, EIF3G, EIF3H, EIF3J, EIF4EBP2, EIF4EBP3, EIF4ENIF1, EIF4G1, EIF4H, EIF5, EIF5B, ELAC2, ELF1, ELOA, ELP5, EMD, EML1, EML3, EML4, ENOPH1, EP400, EPB41L2, EPS15, EPS8, EPS8L2, EPS8L3, ERBB3, ERBIN, ERC1, ERCC1, ERCC3, ERCC6L, ERRFI1, ESF1, ESPL1, ESS2, ESYT2, ETS1, EXOC1, EXOC4, EXOSC10, EXOSC5, EZH2, EZR, F11R, FAF1, FAM110B, FAM110C, FAM114A2, FAM117B, FAM120A, FAM133B, FAM135A, FAM169A, FAM193B, FAM219B, FAM241A, FAM53C, FAM76B, FAM89A, FANCD2, FARP1, FASN, FBXL17, FBXO2, FBXO22, FBXO42, FBXW11, FCHO2, FDXR, FERMT2, FGD6, FHOD1, FILIP1L, FKBP15, FKBP4, FKBP5, FKBP8, FKBPL, FLNB, FLRT2, FMNL1, FMNL2, FNBP1, FNDC3B, FOS, FOSL2, FOXK1, FOXO1, FOXP1, FRA10AC1, FRMD4A, FRMD6, FTL, FTO, FUBP1, FUNDC2, FUS, FXR1, FXR2, FZD6, G3BP1, G3BP2, GAB1, GABPA, GANAB, GAPDH, GAPVD1, GAREM1, GAS2L1, GATAD2A, GATAD2B, GCC1, GCC2, GCLM, GEM, GEMIN5, GEMIN6, GGA1, GGA2, GGA3, GIGYF1, GIGYF2, GIT1, GLCCI1, GLUD1, GLYR1, GMDS, GMEB2, GMPS, GNAS, GNG12, GNL1, GNL3, GNL3L, GNPTAB, GOLGA2, GOLGA4, GOLM1, GOLM2, GORASP2, GPALPP1, GPATCH8, GPHN, GPKOW, GPN1, GPR39, GPS1, GPSM1, GPX4, GRAMD1B, GRAMD2B, GRB7, GRIP1, GRIPAP1, GRK5, GRWD1, GSE1, GSK3B, GSPT1, GSS, GTF2E2, GTF2F2, GTF3C1, GTPBP1, GTPBP4, GYG2, GZF1, H1-3, H2AX, H2BC11, H3-3A, HABP4, HACD3, HAT1, HAUS6, HAUS7, HBS1L, HDAC1, HDAC2, HDAC9, HDGF, HDGFL2, HDGFL3, HEBP2, HECTD1, HECTD4, HELB, HELLS, HELZ, HERC1, HEXIM1, HEXIM2, HID1, HMBOX1, HMGA1, HMGB1, HMGCR, HMGN1, HMGN3, HMGN5, HMMR, HMOX1, HNF1B, HNF4G, HNRNPA0, HNRNPA1, HNRNPA2B1, HNRNPC, HNRNPD, HNRNPF, HNRNPH1, HNRNPK, HNRNPL, HNRNPM, HNRNPR, HNRNPU, HOMER3, HP1BP3, HSF1, HSP90AB1, HSPA1B, HSPA4, HSPA4L, HSPA5, HSPA8, HSPB1, HSPB6, HSPB8, HSPBP1, HSPH1, HTT, IBTK, IFIT5, IFT38, IGF2BP2, IGF2BP3, IGF2R, IKBKB, IKBKG, IL1RAP, ILF2, ILF3, ILK, ILKAP, IMMT, IMPA1, INO80B, INTS12, INTS3, INTS6, INTS9, IQGAP1, IQGAP2, IRAK3, IRF2BP2, IRF3, IRF9, IRGQ, ITGB4, ITPR3, ITPRID2, IWS1, JADE1, JMY, JPT1, JUNB, JUND, KANK1, KANK2, KAT7, KCMF1, KCNAB2, KCTD12, KCTD3, KDM2A, KDM5A, KDM5C, KHDRBS1, KHSRP, KIAA1217, KIF1B, KIF1C, KIF20A, KIF21A, KIF23, KIF4A, KIFAP3, KLC1, KLC2, KLC3, KLC4, KLF13, KLHDC4, KLHDC7A, KLHL22, KMT2A, KMT2C, KNOP1, KPNA3, KPNA6, KRT18, KRT8, KRT80, KTN1, L3MBTL1, LAD1, LAMP2, LAMTOR1, LARP1, LARP1B, LARP4, LARP4B, LAT2, LATS2, LBH, LDHA, LDLRAP1, LEMD3, LENG8, LEO1, LIG3, LIMA1, LIN37, LLGL2, LMF2, LMNA, LMNB1, LMNB2, LMTK2, LNPEP, LPGAT1, LPIN2, LPP, LRATD2, LRP2, LRRC1, LRRC47, LRWD1, LSM14A, LSS, LTV1, LUC7L, LUZP1, LYAR, LYSMD1, LYST, LZTS3, MACF1, MACROH2A1, MAD2L1BP, MADD, MAEA, MAGI3, MAK16, MAP1B, MAP1S, MAP2, MAP2K2, MAP2K4, MAP3K1, MAP3K2, MAP3K20, MAP3K21, MAP3K7, MAP4K4, MAP4K5, MAP7, MAP7D1, MAPK14, MAPK1IP1L, MAPK3, MAPK8, MAPKAP1, MAPRE2, MARCKSL1, MARK3, MARS1, MAX, MBD2, MBLAC1, MBOAT4, MBOAT7, MCC, MCCD1, MCFD2, MCM3, MCM4, MCM6, MCM7, MCM9, MCRS1, MDC1, MDH1, MDN1, MECOM, MECP2, MECR, MED1, MED12, MED13, MED14, MED17, MED18, MED26, MEF2D, MELK, MEN1, MEPCE, MESD, METAP2, METTL1, METTL14, MFAP1, MFF, MFSD6, MIA2, MIA3, MIB2, MICAL1, MIEF1, MINDY1, MINK1, MIOS, MISP, MKI67, MKNK1, MKRN2, MLF2, MLH1, MLLT1, MNMIP1, MON1B, MON2, MOSPD2, MPDZ, MPHOSPH8, MPP7, MPRIP, MRE11, MRPL23, MRPS2, MRTFB, MSH6, MTBP, MTCL1, MTDH, MTFR1, MTFR1L, MTM1, MTMR10, MTMR14, MTMR9, MTOR, MTX2, MVD, MYADM, MYBBP1A, MYCBP2, MYEF2, MYO10, MYO15B, MYO1E, MYO5A, MYO5B, MYOF, N4BP1, NAA10, NAA15, NAA30, NAA50, NAB1, NADK, NAF1, NAP1L1, NAP1L4, NAV1, NBEAL1, NBN, NCAPD2, NCAPG, NCAPH, NCBP1, NCBP2, NCBP3, NCK1, NCKIPSD, NCOA2, NCOA5, NDRG1, NDRG2, NDRG3, NDUFV3, NEDD4L, NEK1, NEK3, NEK9, NELFE, NEMF, NES, NET1, NFATC2, NFATC2IP, NFIA, NFIB, NFXL1, NFYA, NGDN, NGEF, NHERF1, NHERF2, NHSL1, NIFK, NIPBL, NISCH, NKAP, NKTR, NMD3, NME1, NOC2L, NOL8, NOLC1, NONO, NOP2, NOP56, NOP58, NOP9, NOS1AP, NOSIP, NPM1, NPM3, NPNT, NQO1, NR3C1, NRBF2, NRBP1, NRBP2, NRIP1, NSD2, NSD3, NSF, NSFL1C, NSL1, NSRP1, NSUN2, NTPCR, NUB1, NUCKS1, NUCLEOLIN, NUDC, NUDCD1, NUDT3, NUDT5, NUF2, NUFIP2, NUMA1, NUMB, NUMBL, NUP107, NUP133, NUP153, NUP188, NUP85, NUP88, NUP93, OBI1, OCLN, OGA, OGFOD1, OGFR, OPTN, ORC1, OSBPL11, OSBPL3, OSBPL8, OSTF1, OTUB1, OXSR1, P4HA1, PA2G4, PABIR2, PABPC4, PABPC5, PACSIN2, PAF1, PAFAH1B2, PAG1, PAGR1, PAICS, PALS1, PAN2, PANK2, PARD3, PARD3B, PARD6B, PARG, PARN, PARP8, PARVA, PAWR, PAXBP1, PBDC1, PBK, PBRM1, PBXIP1, PCBD1, PCF11, PCGF6, PCM1, PCNP, PCYT2, PDAP1, PDCD4, PDCD5, PDCL3, PDE4D, PDE5A, PDHA1, PDLIM5, PDPK1, PDS5B, PDXDC1, PDZK1, PEA15, PEAK1, PEAK3, PELP1, PEX14, PEX19, PEX3, PFDN2, PFKFB2, PFKFB3, PGAM1, PGK1, PGM2, PGRMC1, PGRMC2, PHACTR2, PHAX, PHC3, PHF8, PHIP, PHYHIPL, PI4K2A, PI4KB, PIEZO1, PIGB, PIK3AP1, PIK3C3, PINX1, PJA1, PKN1, PKN2, PKP2, PKP3, PKP4, PLAA, PLD2, PLEKHA1, PLEKHA2, PLEKHA5, PLEKHA6, PLEKHA7, PLEKHF2, PLEKHG3, PLEKHH2, PLEKHO1, PNISR, PNKP, PNN, POGK, POGZ, POLD3, POLDIP2, POLR1A, POLR2M, POLR3C, POLR3G, POM121C, POR, POU2F1, PPFIA1, PPFIA3, PPFIBP1, PPHLN1, PPIG, PPIL1, PPIP5K2, PPL, PPM1G, PPM1H, PPP1CA, PPP1R12C, PPP1R13L, PPP1R18, PPP1R1A, PPP1R2, PPP1R21, PPP1R3D, PPP1R7, PPP1R8, PPP2R3A, PPP2R5A, PPP2R5D, PPP4R3A, PPP6R3, PRAM1, PRDM2, PRKAA1, PRKAB1, PRKAB2, PRKACA, PRKAG2, PRKAR1A, PRKAR2A, PRKCD, PRKCH, PRKD1, PRKD3, PRKRA, PRMT3, PRMT6, PROSER1, PRPF3, PRPF40A, PRPF8, PRR12, PRR14, PRR5, PRRC2B, PRRG4, PRUNE1, PSD4, PSEN1, PSEN2, PSIP1, PSMA5, PSMC3, PSMD4, PSMD9, PSME3, PTBP1, PTBP3, PTDSS1, PTDSS2, PTGES3, PTK2, PTPN1, PTPN12, PTPN13, PTPN14, PTPN2, PTPN21, PTPRA, PTRH2, PUM1, PUM2, PURB, PUS7, PWP1, PWP2, PXN, QPCTL, QSER1, R3HDM1, R3HDM2, RAB11FIP5, RAB2A, RAB34, RAB7A, RAB9A, RABEPK, RABGAP1, RABGAP1L, RABGEF1, RABGGTB, RABL6, RACGAP1, RAD18, RAD21, RAD23B, RAD50, RAF1, RALBP1, RALGAPA1, RALGAPA2, RALY, RAMAC, RANBP1, RANBP2, RANBP3, RANBP9, RAP1B, RAPGEF6, RAPH1, RASSF8, RB1, RB1CC1, RBBP5, RBBP6, RBBP7, RBBP8, RBFOX2, RBL1, RBM12B, RBM14, RBM15, RBM15B, RBM19, RBM23, RBM25, RBM3, RBM34, RBM39, RBM4, RBM4B, RBM5, RBM8A, RBMX, RBMX2, RC3H1, RCAN1, RCC1, RCN2, REEP3, REEP4, REEP5, RELCH, REPIN1, RER1, RETREG1, RETREG2, RETREG3, REXO4, RFX5, RGS20, RHPN1, RHPN2, RICTOR, RILPL1, RING1, RIOK1, RIPOR1, RMDN3, RMP64, RNASEH2A, RNASEH2C, RNF20, RNFT2, RNH1, RNMT, RNPS1, ROCK1, RPAP3, RPL10A, RPL12, RPL13, RPL15, RPL17, RPL18A, RPL19, RPL23A, RPL24, RPL26, RPL27A, RPL3, RPL30, RPL34, RPL4, RPLP0, RPLP2, RPP30, RPP38, RPRD2, RPS11, RPS16, RPS18, RPS2, RPS20, RPS27A, RPS3, RPS6KA1, RPS6KB1, RPS6KC1, RPS7, RPS8, RPTOR, RRAS, RRM2, RRP12, RRP1B, RRP9, RSBN1, RSBN1L, RSF1, RSL1D1, RSRC1, RSRC2, RTCB, RTKN, RTKN2, RTN4, RUFY3, RYBP, S100A3, S100A6, SAAL1, SACK1H, SACS, SAFB, SAFB2, SAP30BP, SARS1, SART1, SBNO1, SCAF8, SCAMP3, SCAP, SCFD1, SCLY, SCNM1, SCYL1, SCYL2, SDAD1, SDC2, SDCBP, SEC16A, SEC23IP, SEC31A, SEC61B, SEC62, SEC63, SENP3, SENP6, SEPHS2, SEPTIN11, SEPTIN2, SEPTIN7, SERBP1, SERF2, SET, SETD3, SF3A3, SFSWAP, SGTA, SH3D19, SH3GL1, SH3KBP1, SH3PXD2A, SH3PXD2B, SHC1, SHKBP1, SHOC2, SHROOM1, SHROOM2, SHTN1, SIK3, SIN3A, SIPA1L1, SIRT2, SLAIN2, SLC12A2, SLC12A4, SLC17A5, SLC1A1, SLC1A5, SLC20A1, SLC25A30, SLC25A42, SLC29A1, SLC2A13, SLC35A5, SLC38A5, SLC39A7, SLC4A1AP, SLC4A2, SLC4A4, SLC5A3, SLC6A6, SLC7A6OS, SLC9A1, SLK, SLTM, SLX4, SMAP2, SMARCA2, SMARCA4, SMARCAD1, SMARCC1, SMARCC2, SMARCD2, SMC1A, SMC3, SMC4, SMC5, SMG5, SMG6, SMG8, SMIM1, SMN1, SMPD2, SNAP23, SNAP29, SNAPIN, SND1, SNIP1, SNRNP200, SNRNP70, SNRPA, SNRPD1, SNRPD2, SNW1, SNX12, SNX17, SNX19, SNX2, SNX29, SNX3, SON, SORBS2, SOS1, SOX6, SP1, SP3, SPAG9, SPATA13, SPATS2L, SPCS1, SPCS2, SPECC1, SPECC1L, SPEN, SPG21, SPN, SPP1, SPTAN1, SPTBN1, SRBD1, SREK1, SREK1IP1, SRP14, SRP19, SRPK1, SRPK2, SRRM1, SRRM2, SRRT, SRSF1, SRSF11, SRSF2, SRSF3, SRSF5, SRSF7, SRSF9, SSR1, SSR3, SSRP1, STAM, STAM2, STARD10, STAT1, STEAP1, STIM1, STK10, STK11, STK24, STK3, STK39, STK4, STMN1, STOM, STRAP, STRN, STRN3, STT3B, STUB1, STX11, STX12, STX4, STX6, STX7, SUFU, SUGT1, SUMO1, SUPT16H, SUPT7L, SUZ12, SVIL, SYMPK, SYNCRIP, SYNE2, SYNJ1, SYNRG, SYVN1, SZRD1, TAB2, TACC1, TADA3, TAGLN, TAOK1, TAOK2, TARDBP, TASOR2, TAX1BP1, TBC1D1, TBC1D10A, TBC1D14, TBC1D15, TBC1D17, TBC1D2, TBC1D22B, TBC1D23, TBC1D4, TBC1D5, TBCK, TBX15, TCEA1, TCEA3, TCEAL1, TCF20, TCOF1, TCP11L1, TDP1, TENT4B, TEX2, TEX264, TFDP1, TFPT, TGFB1I1, TGS1, THOC2, THRAP3, THUMPD1, THYN1, TJP2, TK1, TLE3, TLE5, TLK1, TLK2, TMC8, TMCC1, TMCC3, TMED8, TMEM109, TMEM115, TMEM129, TMEM161B, TMEM181, TMEM184B, TMEM214, TMEM230, TMEM245, TMEM87A, TMEM87B, TMEM9, TMEM94, TMPO, TMSB4X, TMT1A, TMX1, TNFAIP1, TNFRSF6B, TNIK, TNRC18, TOM1, TOMM20, TOMM22, TOMM34, TOMM70, TOP2A, TOP2B, TOPBP1, TOR1AIP1, TOR1AIP2, TP53BP1, TP53RK, TPD52, TPD52L2, TPH1, TPR, TPRN, TPX2, TRA2B, TRAFD1, TRAIP, TRAPPC9, TRIM2, TRIM22, TRIM28, TRIM3, TRIM33, TRIM56, TRIO, TRIOBP, TRIP10, TRIP12, TRIP4, TRMT10A, TRMT13, TRMT1L, TRMT2A, TRMT61A, TRPS1, TRPV4, TSC1, TSC2, TSC22D4, TSEN54, TSR1, TSTD2, TTC31, TTC33, TTC7A, TTF1, TTF2, TTPAL, TUBA1A, TUBA4A, TUFT1, TUSC2, TWF1, TXLNA, TXNL1, TYMS, U2SURP, UAP1, UBA2, UBA5, UBAC2, UBAP1, UBAP2L, UBE2B, UBE2E3, UBE2J1, UBE3A, UBE4B, UBL7, UBN1, UBR1, UBR4, UBR5, UBR7, UBXN4, UBXN7, UFD1, UFL1, UGP2, UHRF2, UIMC1, UNC93B1, UPK3BL2, URI1, USF2, USO1, USP10, USP14, USP15, USP24, USP32, USP34, USP36, USP39, USP40, USP42, USP7, USP8, USP9X, UTP14A, UTP18, UTP3, UTP6, UTRN, VAMP3, VAMP4, VANGL1, VAPA, VAPB, VARS1, VAX2, VCL, VCP, VDAC1, VDAC2, VIL1, VIM, VIPAS39, VIRMA, VPS11, VPS13B, VPS13C, VPS13D, VPS26A, VPS4A, VPS4B, VPS50, VPS72, VRK1, VRK2, VRK3, WAC, WAPL, WASHC1, WASHC4, WASL, WBP11, WDHD1, WDR20, WDR26, WDR43, WDR44, WDR55, WDR62, WDR70, WDR77, WDR91, WFS1, WRAP53, WRNIP1, WTAP, WWC2, XPC, XPR1, XRCC4, XRCC5, XRN2, YBX1, YEATS2, YIPF6, YJU2, YLPM1, YRDC, YTHDC1, YTHDC2, YTHDF2, YWHAB, YWHAQ, YWHAZ, YY1, ZBTB20, ZBTB37, ZBTB38, ZBTB7A, ZC3H11A, ZC3H13, ZC3H14, ZC3H18, ZC3H6, ZC3H7A, ZC3HAV1, ZC3HC1, ZCCHC17, ZCCHC8, ZDHHC5, ZFC3H1, ZFP36L1, ZFP36L2, ZFP91, ZFR, ZFYVE19, ZHX3, ZMPSTE24, ZMYM3, ZMYM4, ZMYND11, ZNF148, ZNF217, ZNF22, ZNF318, ZNF407, ZNF512B, ZNF592, ZNF609, ZNF622, ZNF638, ZNF639, ZNF740, ZNF800, ZNRD2, ZRANB2, ZRSR2, ZSWIM8, ZW10, ZZEF1

Column: spectrum.03010-23-s0001.xlsx-Significantly_changed_phosphosi-Gene_Name
Genes (911): ABCB1, ABCC2, ABCD3, ABCF1, ABI1, ABLIM1, ABR, ACACA, ACBD5, ACIN1, ACTG1, ACTN2, ADNP, ADRM1, AFDN, AFF4, AGFG1, AHCTF1, AHNAK, AHNAK2, AIMP1, AIMP2, AK5, AKAP12, AKAP8, AKIRIN2, ALS2, AMPD2, ANAPC1, ANKFY1, ANKRD11, ANKS1A, ANLN, ANXA2, ANXA4, AP1AR, AP2M1, APBB2, APEX1, AQR, ARCN1, ARFGAP1, ARFGEF1, ARFGEF2, ARFIP1, ARHGAP1, ARHGAP29, ARHGAP35, ARHGDIA, ARHGEF1, ARHGEF12, ARHGEF2, ARHGEF5, ARID2, ARID5B, ARL6IP6, ARMC10, ATF2, ATF7, ATRX, ATXN10, ATXN2, ATXN2L, BABAM1, BAG1, BAIAP2, BAIAP2L1, BAIAP2L2, BASP1, BAZ1A, BAZ1B, BBX, BCAR3, BCCIP, BCL7A, BCL9L, BCLAF1, BET1, BLM, BNIP3, BOD1L1, BOLA1, BOP1, BORCS6, BRAF, BRD2, BRD3, BRD8, BSG, BZW1, C2CD5, CALD1, CAMSAP3, CANX, CARHSP1, CASP7, CAST, CAV2, CBFB, CBX3, CBX5, CBY1, CC2D1B, CCDC117, CCDC186, CCDC6, CCDC9, CCDC92, CCNL2, CCNYL1, CD276, CD2AP, CDA, CDC37, CDH6, CDK12, CDK13, CDK6, CDR2L, CDYL, CEBPZ, CENPF, CENPV, CEP170, CEP170B, CEP55, CERT1, CFAP36, CFAP97, CFL1, CHAF1A, CHCHD3, CHD2, CHD4, CHEK1, CIC, CIRSR, CKAP4, CLASP1, CLASP2, CLCN1, CLCN6, CLCN7, CLDN8, CLIP2, CLMN, CNN2, CNP, COBL, COBLL1, COIL, COL17A1, COPA, COX4I1, CPD, CPSF6, CRAMP1, CRIP2, CRKL, CRYBG1, CSDE1, CSNK2A1, CTNNA1, CTNNB1, CTNND1, CTPS2, CTTNBP2, CWC25, CYSRT1, DACH1, DAG1, DBI, DBR1, DCAF1, DCAF10, DCAF5, DCBLD2, DCDC2, DCUN1D4, DDX1, DDX10, DDX17, DDX18, DDX19B, DDX21, DDX47, DDX5, DDX52, DENND1A, DENND1B, DENND4C, DENR, DGCR8, DHCR7, DHX9, DIDO1, DKC1, DLG1, DLGAP1, DLGAP4, DMAP1, DMXL1, DMXL2, DNAJB2, DNAJC17, DNAJC9, DNM3, DNMT1, DNTTIP2, DOCK4, DONSON, DPY19L1, DR1, DSG2, DST, DUS3L, DUSP9, DUT, DYNC1LI2, DYNLT2B, DZANK1, EAPP, EEF1B2, EEF1D, EEF2, EFR3A, EFTUD2, EHBP1L1, EHMT2, EIF3A, EIF3G, EIF3J, EIF4G1, EIF4H, EIF5B, ELOA, ELP5, EML4, ENOPH1, EPS15, EPS8L3, ERBB3, ERC1, ESS2, ESYT2, ETS1, EXOC1, EZR, F11R, FAF1, FAM110B, FAM114A2, FAM120A, FAM219B, FAM76B, FAM89A, FANCD2, FASN, FGD6, FKBP15, FKBP4, FKBP5, FLNB, FNDC3B, FOS, FOXK1, FRA10AC1, FRMD4A, FRMD6, FTO, FUBP1, FUS, FXR1, FXR2, FZD6, G3BP1, G3BP2, GAPVD1, GCC2, GEM, GEMIN5, GEMIN6, GGA1, GIGYF2, GIT1, GLCCI1, GLYR1, GMDS, GNAS, GNG12, GNL1, GNL3, GNL3L, GOLGA2, GPATCH8, GPS1, GPSM1, GRAMD1B, GRIP1, GRWD1, GSE1, GSPT1, GTF2E2, GTF3C1, H2AX, H2BC11, H3-3A, HAUS6, HDGF, HECTD1, HELLS, HMGN1, HMGN3, HMGN5, HNF1B, HNRNPA0, HNRNPA1, HNRNPA2B1, HNRNPC, HNRNPK, HNRNPR, HNRNPU, HP1BP3, HSPA4L, HSPB1, HSPBP1, IBTK, IFIT5, IGF2R, IKBKG, ILF2, ILF3, IMMT, IMPA1, INTS12, INTS3, INTS6, INTS9, IRF2BP2, IRF9, IRGQ, ITGB4, ITPR3, IWS1, JPT1, JUND, KANK1, KCTD12, KCTD3, KDM2A, KDM5A, KIAA1217, KIF1B, KIF20A, KIF23, KIFAP3, KLC3, KLC4, KLF13, KMT2A, KMT2C, KNOP1, KRT8, LAD1, LAMP2, LARP1, LARP4B, LATS2, LDLRAP1, LEMD3, LIMA1, LLGL2, LMNA, LMNB1, LMNB2, LNPEP, LPIN2, LRP2, LSS, LUZP1, MACF1, MACROH2A1, MADD, MAEA, MAGI3, MAK16, MAP1B, MAP2K4, MAPK3, MAPKAP1, MAPRE2, MARCKSL1, MARK3, MARS1, MAX, MBLAC1, MBOAT4, MCCD1, MCM3, MCM4, MCM6, MCM7, MCM9, MCRS1, MDH1, MDN1, MECP2, MED17, MED18, MEPCE, METAP2, MFAP1, MFF, MFSD6, MIA3, MICAL1, MINK1, MIOS, MKI67, MKNK1, MKRN2, MLF2, MLLT1, MNMIP1, MON2, MOSPD2, MPHOSPH8, MPP7, MPRIP, MRPS2, MRTFB, MTDH, MTFR1, MTMR10, MVD, MYBBP1A, MYCBP2, MYEF2, MYO10, NAA10, NAA50, NADK, NAP1L1, NAP1L4, NAV1, NBN, NCBP1, NCBP3, NCOA2, NCOA5, NDRG1, NEK1, NELFE, NEMF, NFATC2IP, NFIB, NFXL1, NGEF, NHERF1, NIFK, NKAP, NOL8, NOLC1, NOP2, NOP56, NOP58, NOS1AP, NPM1, NRBF2, NRIP1, NSD2, NSF, NSFL1C, NSRP1, NSUN2, NTPCR, NUB1, NUCKS1, NUCLEOLIN, NUDC, NUDCD1, NUDT3, NUDT5, NUFIP2, NUMA1, NUP133, NUP153, NUP93, OGFR, OPTN, OSBPL3, PA2G4, PABIR2, PABPC4, PABPC5, PACSIN2, PAG1, PAICS, PARD3, PAWR, PBK, PBXIP1, PCF11, PCGF6, PCM1, PCNP, PDAP1, PDCD4, PDCL3, PDLIM5, PDS5B, PDXDC1, PDZK1, PEA15, PEAK3, PEX14, PFDN2, PFKFB2, PHYHIPL, PI4K2A, PI4KB, PIEZO1, PIK3AP1, PIK3C3, PINX1, PJA1, PKP3, PKP4, PLEKHA1, PLEKHF2, PLEKHG3, PLEKHH2, PLEKHO1, PNN, POGK, POGZ, POLD3, POLR1A, POLR3C, POLR3G, POM121C, POR, POU2F1, PPFIBP1, PPHLN1, PPIG, PPIL1, PPM1H, PPP1CA, PPP1R18, PPP1R2, PPP1R21, PPP2R5A, PRKAA1, PRKCD, PRKD1, PRKD3, PROSER1, PRPF3, PRPF40A, PRPF8, PRR5, PRRC2B, PRRG4, PSEN1, PSEN2, PSIP1, PSMA5, PSMD4, PSMD9, PSME3, PTBP1, PTBP3, PTPN12, PTPN13, PTPN2, PTPRA, PTRH2, PUM1, PUM2, PURB, PUS7, PXN, RAB11FIP5, RAB34, RAB7A, RABEPK, RABGEF1, RAD21, RAD23B, RAD50, RALGAPA1, RALGAPA2, RALY, RANBP1, RANBP2, RANBP3, RBBP5, RBBP6, RBBP7, RBL1, RBM12B, RBM15, RBM15B, RBM25, RBM34, RBM39, RBM5, RBMX, RBMX2, RCN2, REEP3, REEP4, RELCH, RETREG3, REXO4, RFX5, RGS20, RHPN2, RING1, RMDN3, RMP64, RNASEH2A, ROCK1, RPAP3, RPL10A, RPL17, RPL23A, RPL26, RPL3, RPL30, RPL34, RPLP0, RPLP2, RPRD2, RPS11, RPS16, RPS18, RPS2, RPS20, RPS27A, RPS3, RPS6KA1, RPS6KC1, RPS7, RPTOR, RRM2, RRP12, RRP1B, RRP9, RSF1, RSL1D1, RSRC1, RTCB, RTKN, RTKN2, RTN4, RYBP, S100A3, SAAL1, SACK1H, SAFB, SAFB2, SARS1, SART1, SCAMP3, SCFD1, SDC2, SDCBP, SEC16A, SEC23IP, SEC31A, SEC62, SEC63, SENP3, SERBP1, SERF2, SET, SETD3, SFSWAP, SH3KBP1, SH3PXD2A, SH3PXD2B, SHC1, SHOC2, SHROOM1, SHROOM2, SHTN1, SIK3, SIN3A, SLAIN2, SLC12A2, SLC1A1, SLC2A13, SLC35A5, SLC4A2, SLC4A4, SLC5A3, SLC6A6, SLK, SLTM, SMARCA2, SMARCC1, SMC1A, SMC3, SMG6, SMIM1, SND1, SNRPA, SNRPD2, SNX17, SNX2, SNX3, SON, SORBS2, SOS1, SOX6, SP1, SPAG9, SPATS2L, SPECC1, SPEN, SPN, SPP1, SPTAN1, SPTBN1, SREK1, SRPK1, SRRM1, SRRM2, SRRT, SRSF1, SRSF11, SRSF3, SRSF5, SSR1, SSRP1, STAM2, STIM1, STK10, STMN1, STRAP, STRN3, STX12, STX4, STX7, SUGT1, SUMO1, SUPT16H, SYMPK, SYNCRIP, SYNE2, SYNJ1, TACC1, TAOK1, TAOK2, TARDBP, TBC1D1, TBC1D10A, TBC1D14, TBC1D17, TBC1D5, TBCK, TBX15, TCEAL1, TCOF1, TCP11L1, TENT4B, TEX264, TFDP1, TGFB1I1, TGS1, THOC2, THRAP3, THYN1, TLE3, TLE5, TMED8, TMEM109, TMEM129, TMEM181, TMEM184B, TMEM87B, TMEM9, TMPO, TMSB4X, TMT1A, TNFRSF6B, TNIK, TOMM20, TOMM22, TOMM70, TOP2A, TOP2B, TOPBP1, TOR1AIP1, TOR1AIP2, TP53RK, TPD52L2, TPRN, TPX2, TRA2B, TRIM22, TRIM28, TRIM3, TRIM33, TRIM56, TRIO, TRIP12, TRIP4, TRMT13, TRMT1L, TRMT2A, TRPV4, TSC2, TSC22D4, TSR1, TTF2, TTPAL, TUBA1A, TUBA4A, TWF1, U2SURP, UAP1, UBA2, UBAP2L, UBE2B, UBE2E3, UBE3A, UBR7, UBXN4, UBXN7, UFD1, UFL1, UHRF2, UIMC1, USO1, USP32, USP42, USP8, USP9X, UTP14A, UTP3, VAMP3, VANGL1, VAPA, VAPB, VARS1, VAX2, VCP, VIM, VIRMA, VPS11, VPS4B, VRK2, VRK3, WAC, WAPL, WASHC4, WBP11, WDR20, WDR43, WDR55, WDR70, WDR77, WFS1, WRNIP1, WTAP, XPC, XRCC5, YBX1, YEATS2, YJU2, YLPM1, YTHDC1, YWHAB, YWHAZ, ZBTB20, ZBTB37, ZBTB7A, ZC3H11A, ZC3H13, ZC3H14, ZC3H18, ZC3H7A, ZC3HAV1, ZC3HC1, ZCCHC8, ZDHHC5, ZFC3H1, ZFP36L1, ZFP91, ZFYVE19, ZMYM4, ZNF148, ZNF217, ZNF318, ZNF407, ZNF512B, ZNF592, ZNF609, ZNF622, ZNF638, ZNF740, ZNF800, ZNRD2, ZRANB2, ZRSR2, ZSWIM8, ZW10, ZZEF1
